Paper: PMC11586862
Source: Rummagene, which extracts columns of genes from supplementary tables. Genes are given as human symbols even where the study used another organism, and not in the table's order.

Column: CAM4-13-e70438-s001.docx-2-ID
Genes (158): AZGP1 ITGB3 CCDC93 PTK7 FLNA MZB1 HEXB DSC2 PLXNB1 WARS1 CR2 F13A1 CNTN1 TNXB XPNPEP1 VWF UPF1 MPO VPS36 PPBP FAU SRGN GPLD1 NPEPPS SNX5 RPS15A THBS1 CRTAC1 FBLN1 PPP5C RPS6 SELENOP ADSS2 MBL2 ANO9 PLIN3 DBNL MAPK14 DEFB1 LBP RPS2 APOA2 PTPRC VCAM1 WDR77 VPS35 IL32 ATRN IRF2BP2 GNAI2 NRBP1 SPARC GSN PCBD1 CD14 AFM RPLP2 LUM RBP4 CAVIN2 ADGRG2 ADIPOQ PSMD14 ADGRE5 CD82 AHNAK RPL7A VAT1 TTC9 ARL6IP5 RNPEP IGFALS MSN C1orf56 SERPINA6 SPTBN4 MMP9 SORL1 PPP3CC NACA DCD PLBD2 ENO1 SPP2 NPC2 COMP CAB39 KLKB1 RPS24 THBS4 CLU GPX3 MEGF8 HSP90AB1 CANX ARHGAP1 FH SERPINA7 UGP2 GNB1 IGFBP3 GC G3BP1 ICAM1 PI16 TPR SRSF2 DSP NEDD8-MDP1 CLTB FGFBP2 ENPEP ALB GNB2 MRC1 SIRAL2 EHHADH DPM3 FETUB HSP90AA1 LCAT PARP1 H2BC18 DRG1 APOA4 F11 SEMA7A CES1 BHMT F13B PCDH18 NAGLU CALR IGF2 KNG1 RFC1 YWHAH MAP3K21 SYK MTAP MAT2A ANTXR1 LCP1 GLUD1 MAPK1 RPL14 RAP1A PDS5A MAN2B1 HSPA4 MYOC VSIG4 CAPN2 DNPEP ADAMTS13 KARS1 NUCB1 CGNL1
